Source: Rummagene, which extracts columns of genes from supplementary tables. Genes are given as human symbols even where the study used another organism, and not in the table's order.

Genes (15): IGFBP6, CRISP3, ATP6V0A4, GPR37, MS4A1, CLCA4, ERO1A, CDKN3, PHLDA1, PMEL, IGF2BP3, PPP1R3C, COXFA4L3, CD177, GYS2
Column: v1.xml-Table_1-Unnamed_1

Genes (12): PPBP, ODAPH, SFRP4, HBB, RGS4, MS4A1, CXCL1, ODAM, TNFRSF17, PDZRN4, MMP13, OGN
Column: v1.xml-Table_2-Unnamed_1

Paper: PMC3413194
